Paper: PMC5688663 (part 1 of 8)
Source: Rummagene, which extracts columns of genes from supplementary tables. Genes are given as human symbols even where the study used another organism, and not in the table's order.

Column: 13059_2017_1349_MOESM5_ESM.xlsx-signatures_known_txt-Genes
Caption: to infer the underlying cell type enrichments in simulated mixtures with a set of **5**  The 53 previously published cell type gene signatures. (XLSX 58 kb)
Genes (48): ABCB4, ABCC4, ABCD1, ABCG2, ABHD2, ABHD3, ABT1, ACADM, ACAP1, ACP5, ACTN4, ADAMTS3, ADARB1, ADCY1, ADRM1, AICDA, AIF1, AIM2, AKT3, ALPL, APBB2, APOE, AQP3, ASB2, ASGR2, ATM, BTN2A2, CBX6, CCL1, CCL13, CCL3L1, CD163, CD180, CD19, CD70, CD79B, CD8A, CREB5, FAP, FOXP3, FUCA1, GIPR, IL3RA, KDM6B, KLRF1, LILRA4, MIA, PECAM1

Column: 13059_2017_1349_MOESM5_ESM.xlsx-signatures_known_txt-Unnamed_4
Caption: to infer the underlying cell type enrichments in simulated mixtures with a set of **5**  The 53 previously published cell type gene signatures. (XLSX 58 kb)
Genes (44): ACACB, ADAM12, ADCYAP1, AHCYL1, AHI1, AHNAK, AHSA1, APOD, APOL3, AQP9, ATF7IP, ATG7, AXL, BACH2, BIRC3, BLVRB, BST1, BTLA, C1QC, CASP3, CCL1, CCL17, CCNA2, CD101, CD14, CD160, CD72, CD79A, CD79B, CDA, CFP, CLEC4C, CPA3, CSRP2, DAB2, EBI3, HSD17B11, KLRC1, MMP9, TBX21, THY1, TLE5, TYR, VWF

Column: 13059_2017_1349_MOESM5_ESM.xlsx-signatures_known_txt-Unnamed_5
Caption: to infer the underlying cell type enrichments in simulated mixtures with a set of **5**  The 53 previously published cell type gene signatures. (XLSX 58 kb)
Genes (46): ADAM8, ADCY9, ALDH1A2, ALDH1B1, ANK1, APBA2, ARHGAP10, ASGR1, ATM, ATP9A, BCAT1, BCL11A, BLK, BRIP1, BST2, BTN3A2, C1GALT1C1, CALB2, CAPG, CARD9, CASQ1, CCL14, CCL22, CCR2, CD109, CD79B, CD93, CDH5, CDKN3, CHST15, CLEC5A, CMA1, CSF1R, DAPK1, DCN, DDX17, EVI2B, FCRL3, FEZ1, IDO1, IL5, IRAG2, LGMN, PLD4, SLC45A2, TRMO

Column: 13059_2017_1349_MOESM5_ESM.xlsx-signatures_known_txt-Unnamed_6
Caption: to infer the underlying cell type enrichments in simulated mixtures with a set of **5**  The 53 previously published cell type gene signatures. (XLSX 58 kb)
Genes (46): AHCYL2, ALDH3A2, APBB2, AQP3, ARHGAP8, ATP10D, BANK1, BIRC5, BLK, BST2, C1QC, C1orf54, CASP8, CAT, CCL20, CCL23, CCL3L3, CCL7, CCT6B, CD19, CD1A, CD1D, CD209, CD300E, CDH19, CDH2, CEACAM3, CEACAM8, CLCN5, CLDN5, CNPY3, COL1A1, CTLA4, CTSG, DDX17, DLC1, F13A1, FOSB, FOXP3, HIGD1A, HS3ST2, LAMP3, MNDA, PHEX, S100A12, TARP

Column: 13059_2017_1349_MOESM5_ESM.xlsx-signatures_known_txt-Unnamed_7
Caption: to infer the underlying cell type enrichments in simulated mixtures with a set of **5**  The 53 previously published cell type gene signatures. (XLSX 58 kb)
Genes (45): ALCAM, ALDH9A1, APOBEC3A, ARHGAP15, ATL2, BLNK, BTG3, C3AR1, CARD8, CCL26, CCL4, CCR3, CD163, CD1B, CD207, CD37, CD79A, CDC14A, CDC25C, CMA1, CNPY4, COL1A2, CREB5, CRTAM, DARS1, DNAJC12, ENPP1, EWSR1, FCER1G, HSD11B1, IDH3A, IL32, IL3RA, ITGA4, MEGF9, MS4A1, OAS3, PGGHG, PLVAP, PMEL, RRP12, TM4SF19, TRD, UPK3A, VSIG4

Column: 13059_2017_1349_MOESM5_ESM.xlsx-signatures_known_txt-Unnamed_8
Caption: to infer the underlying cell type enrichments in simulated mixtures with a set of **5**  The 53 previously published cell type gene signatures. (XLSX 58 kb)
Genes (45): ACTG1, ALOX15, B3GALNT1, BANK1, BCL2, BLK, BMI1, C1QA, CASP5, CCL18, CCL4, CCL5, CCR5, CCR9, CD1C, CD300LB, CD302, CD3D, CD68, CDC7, CEP68, CLC, CLEC5A, COL6A1, CPA3, CPM, CREB1, CRISPLD2, CSF2RA, DOCK9, DUSP6, ECSCR, FCER1A, FCGR3B, FLI1, GPR15, GPR183, IL3RA, L1CAM, NPR1, PTCRA, SELL, SLC24A5, TMEM259, TNFRSF17

Column: 13059_2017_1349_MOESM5_ESM.xlsx-signatures_known_txt-Unnamed_9
Caption: to infer the underlying cell type enrichments in simulated mixtures with a set of **5**  The 53 previously published cell type gene signatures. (XLSX 58 kb)
Genes (43): AMT, ANXA5, ATP5F1B, BBS12, BZW2, CCNB1, CD160, CD19, CD1E, CD209, CD38, CD3E, CD84, CDC5L, CENPF, CNR1, COL6A2, CRTC2, CSF3R, CTSG, CTSZ, CYSLTR2, EXOSC9, FCER1G, FCN1, FCRL4, FGF7, GDPD5, GNAI1, GPNMB, HAUS3, IFT38, IL4, IRF8, LIPA, MAGEA6, MAGED1, MMP25, NLRP12, NR4A3, PPFIBP2, RALGPS2, SLCO2A1

Column: 13059_2017_1349_MOESM5_ESM.xlsx-signatures_known_txt-Unnamed_10
Caption: to infer the underlying cell type enrichments in simulated mixtures with a set of **5**  The 53 previously published cell type gene signatures. (XLSX 58 kb)
Genes (41): ADGRE1, ARL1, ATP5MG, ATP6V1B2, BST1, CAMLG, CCL14, CCR7, CD33, CD3G, CD55, CD63, CD70, CD72, CH25H, CHI3L1, CNR2, COL6A3, CREBZF, CRTC3, CXCL1, CXCR6, CYP4F3, ELANE, EZH2, F13A1, FCRL1, FGF18, FKBP4, FTL, GJB1, GNG7, HAL, IRF7, LAMP3, LRP1, LTK, MYC, NUCB2, PADI4, ST3GAL6

Column: 13059_2017_1349_MOESM5_ESM.xlsx-signatures_known_txt-Unnamed_11
Caption: to infer the underlying cell type enrichments in simulated mixtures with a set of **5**  The 53 previously published cell type gene signatures. (XLSX 58 kb)
Genes (42): ATIC, ATP6V1A, CD151, CD36, CD68, CD69, CD8A, CFL1, CFLAR, CHIT1, CLEC10A, COCH, COL4A1, CSF2, CXCL14, CYLD, CYTH1, DEPDC5, DHFR, DUSP2, DYSF, EIF1, EPN2, FUT5, GATA2, GDE1, GLUD1, GZMB, HSPA6, HVCN1, INKA2, LRRC42, MEFV, MICAL3, MMRN1, NRP2, OFD1, PAX5, PLP1, RUNX2, TRANK1, TYROBP

Column: 13059_2017_1349_MOESM5_ESM.xlsx-signatures_known_txt-Unnamed_12
Caption: to infer the underlying cell type enrichments in simulated mixtures with a set of **5**  The 53 previously published cell type gene signatures. (XLSX 58 kb)
Genes (42): ATP5F1A, BACH2, BCL2L1, CD47, CD8A, CD8B, CDK5, CLEC17A, CLEC5A, CMKLR1, CR2, CSF1R, CSF2, CXCR3, CYBB, CYLD, DAXX, DAZAP2, DOCK9, EIF4A1, ESCO2, EVI5, FCAR, FFAR2, FZR1, GALC, GM2A, HDC, IL34, ITGA9, KLRC1, LUM, MARCO, MSR1, MYCT1, NFATC4, OGT, OSBPL1A, PDE6C, PRAME, SORL1, SPIB

Column: 13059_2017_1349_MOESM5_ESM.xlsx-signatures_known_txt-Unnamed_13
Caption: to infer the underlying cell type enrichments in simulated mixtures with a set of **5**  The 53 previously published cell type gene signatures. (XLSX 58 kb)
Genes (36): C1QB, CAPN3, CAPZA1, CD22, CD48, CDKN2AIP, CETN3, COL3A1, COL8A2, CTBS, CTLA4, CTNS, DAPP1, DGKH, DTNB, ELMO2, ETS1, FCGR3B, FPR1, FUT4, GAGE2A, GATA3, GUSB, HLA-DOB, HPGD, IL10RB, KDR, MAK, MMP12, NCOA4, PDE4B, PDIA4, PKD2L2, PTGDR2, RNASE3, SOX5

Column: 13059_2017_1349_MOESM5_ESM.xlsx-signatures_known_txt-Unnamed_14
Caption: to infer the underlying cell type enrichments in simulated mixtures with a set of **5**  The 53 previously published cell type gene signatures. (XLSX 58 kb)
Genes (36): BCL11A, CD52, COLEC12, CSE1L, CXCR1, DGKI, DLL4, DNAJB1, DPT, ERBB3, EXO1, F13A1, FCRL2, FCRL6, FOXP1, FPR2, FYN, GPR65, GSTA4, HES1, HPGDS, ICAM2, IGFBP5, IL1RN, KLRF1, LILRA5, MNDA, MS4A4A, NEFL, PHLDA1, S100A4, SERTAD2, SNURF, STAT5A, TBC1D5, TM4SF18

Column: 13059_2017_1349_MOESM5_ESM.xlsx-signatures_known_txt-Unnamed_15
Caption: to infer the underlying cell type enrichments in simulated mixtures with a set of **5**  The 53 previously published cell type gene signatures. (XLSX 58 kb)
Genes (37): CD53, CTSK, DOK5, DPYD, EXOC6, FABP4, FLT3LG, FPR1, FRAT2, FYB1, GEMIN6, GLDC, GLIPR1, GPM6B, H1-2, HELLS, HIVEP2, IL32, IL5RA, ISLR, KANK2, KIT, LGALS1, MRC1, NOL11, PDGFRL, PLA2G4A, PNOC, RDX, SIGLEC8, SIRPA, SPCS3, STAT5B, STEAP4, TBCD, TIE1, VPREB3

Column: 13059_2017_1349_MOESM5_ESM.xlsx-signatures_known_txt-Unnamed_16
Caption: to infer the underlying cell type enrichments in simulated mixtures with a set of **5**  The 53 previously published cell type gene signatures. (XLSX 58 kb)
Genes (38): CCNA1, CD59, CXCL5, DPP4, ERBB3, ERG, FCRL2, FPR2, FZD2, GADD45A, GNG7, GNLY, GPR27, GSS, GZMM, HLA-DOB, HNRNPH1, HRH4, IARS1, IL26, LAMP2, LDB3, MAPK7, MARCKSL1, MGAM, MS4A6A, NTRK1, P2RY14, PODN, PTGS1, RAB27B, RRAGD, S100A9, S100B, SLC6A4, TLR9, TMED2, TRA

Column: 13059_2017_1349_MOESM5_ESM.xlsx-signatures_known_txt-Unnamed_17
Caption: to infer the underlying cell type enrichments in simulated mixtures with a set of **5**  The 53 previously published cell type gene signatures. (XLSX 58 kb)
Genes (38): BACH2, BTNL8, C5AR2, CD101, CD248, CD6, CEACAM8, CYBB, DACH1, DUSP5, ENG, EZR, F11R, FABP4, FXYD3, G0S2, GPT2, GSTT1, GZMM, HAPLN3, HLA-DOB, IFITM2, IGSF6, INPP4B, ITK, KLHL7, LAIR2, LILRB5, MAOB, MAPRE3, MBP, PELO, PTGS2, RARA, RBMS3, REPS1, STAP1, TACSTD2

Column: 13059_2017_1349_MOESM5_ESM.xlsx-signatures_known_txt-Unnamed_18
Caption: to infer the underlying cell type enrichments in simulated mixtures with a set of **5**  The 53 previously published cell type gene signatures. (XLSX 58 kb)
Genes (35): CAVIN2, CD68, CR2, CXCR2, DAPK2, DNASE2B, EGFL6, EGR3, FCAR, FGF7, GUCA1A, GZMA, HLA-DMB, HLA-DQA1, IL5RA, INPP5F, ITGB1, KIF11, KLF12, KLF9, KLRG1, KRT80, LILRB4, LIMA1, MCM3AP, MLPH, MMP15, NIBAN3, NOS2, PAX3, PLEK, RNASE2, RNF125, RNF128, SCG2

Column: 13059_2017_1349_MOESM5_ESM.xlsx-signatures_known_txt-Unnamed_19
Caption: to infer the underlying cell type enrichments in simulated mixtures with a set of **5**  The 53 previously published cell type gene signatures. (XLSX 58 kb)
Genes (35): ADGRE3, CAVIN2, CD7, CYRIA, EMP1, FPR3, GGT1, GZMH, HLA-DPA1, HPSE, HS3ST2, HSPA4, HYAL2, IGF1, ITGB2, KBTBD11, KNTC1, LAMC1, LEPROTL1, MB, MPO, MRC2, MS4A2, MXRA8, PILRA, PNPLA6, PRSS23, RAB38, S100A1, SIGLEC1, SRA1, TCL1A, TLR10, TMPRSS3, TNFRSF10C

Column: 13059_2017_1349_MOESM5_ESM.xlsx-signatures_known_txt-Unnamed_20
Caption: to infer the underlying cell type enrichments in simulated mixtures with a set of **5**  The 53 previously published cell type gene signatures. (XLSX 58 kb)
Genes (32): AKNA, BASP1, CD96, FASLG, FDX1, FLT4, GATA3, GZMK, HBEGF, HLA-DPB1, HSPB6, ITGA2B, KCNH2, KLF5, LCORL, LIME1, LMAN2L, MAP3K1, MICAL2, MLANA, MS4A2, NCR1, NUF2, PDGFRL, PLAU, PTGIR, RALGPS2, SIGLEC1, SIGLEC14, TMBIM6, TNFRSF11A, TNFRSF6B

Column: 13059_2017_1349_MOESM5_ESM.xlsx-signatures_known_txt-Unnamed_21
Caption: to infer the underlying cell type enrichments in simulated mixtures with a set of **5**  The 53 previously published cell type gene signatures. (XLSX 58 kb)
Genes (31): AFF3, ARHGAP25, CFHR3, COL14A1, CSF3R, CXCR2, EGFL7, FCGR1A, FN1, GABARAP, IFI16, IFNG, IGSF6, IL2RB, ISM2, KAT6A, KMT2A, LILRA1, LMNB1, LSP1, MMP12, NEIL3, NR0B1, PDLIM4, PQBP1, PRC1, SIGLEC6, SLC26A2, ST8SIA4, TOX4, TREM1

Column: 13059_2017_1349_MOESM5_ESM.xlsx-signatures_known_txt-Unnamed_22
Caption: to infer the underlying cell type enrichments in simulated mixtures with a set of **5**  The 53 previously published cell type gene signatures. (XLSX 58 kb)
Genes (30): CCL21, CHRM3, ESAM, FN1, GM2A, GPR143, GPX1, HK3, IL12RB2, ITIH2, KCNJ15, LCK, LIME1, LYZ, MFAP5, MS4A6A, MYO15B, NDUFB9, PF4, PHEX, POU2AF1, PPM1H, PRX, PSAT1, SLC18A2, STAB1, TAL1, TEX264, TREML1, UBA52

Column: 13059_2017_1349_MOESM5_ESM.xlsx-signatures_known_txt-Unnamed_23
Caption: to infer the underlying cell type enrichments in simulated mixtures with a set of **5**  The 53 previously published cell type gene signatures. (XLSX 58 kb)
Genes (31): AMPD2, CD27, CLEC7A, CSPG4, CXCR5, DIPK2B, FSTL1, GPC4, HK3, IGL, IKZF1, IL22, KDM4C, KRT23, LILRB2, LTK, MPL, MPZL1, NEFL, NUDT9, PKM, PMCH, PPP1R2, PRG2, PSMD4, RCOR3, RGS1, RHOA, TFEC, ULBP1, VNN1

Column: 13059_2017_1349_MOESM5_ESM.xlsx-signatures_known_txt-Unnamed_24
Caption: to infer the underlying cell type enrichments in simulated mixtures with a set of **5**  The 53 previously published cell type gene signatures. (XLSX 58 kb)
Genes (28): ANOS1, CD38, CLTB, COL23A1, FABP1, FES, FUCA1, KIR2DS4, LRP8, MGAM, NFATC3, NFKBIA, NKG7, PDXK, PLCG2, PRF1, PROK2, PTGIS, PTGS1, RNASE2, RTKN2, SFXN3, SLC11A1, SLC25A37, SOX10, SULF1, TEK, TIPIN

Column: 13059_2017_1349_MOESM5_ESM.xlsx-signatures_known_txt-Unnamed_25
Caption: to infer the underlying cell type enrichments in simulated mixtures with a set of **5**  The 53 previously published cell type gene signatures. (XLSX 58 kb)
Genes (30): AOX1, C1orf162, CLEC17A, COL4A4, CSF3R, FABP5, GBP3, HVCN1, KIRREL3, LRRN3, MARCO, MEF2C, MLPH, MME, NPL, PCM1, PIK3IP1, PPARG, PRR5, RALB, RRP12, SAMSN1, SCG2, SETD7, SGMS1, SIRPG, SLC39A14, TNFSF14, TPK1, TSPAN18

Column: 13059_2017_1349_MOESM5_ESM.xlsx-signatures_known_txt-Unnamed_26
Caption: to infer the underlying cell type enrichments in simulated mixtures with a set of **5**  The 53 previously published cell type gene signatures. (XLSX 58 kb)
Genes (29): CCR6, CD300E, CLEC9A, COL5A3, EMCN, FADD, FZD2, GLS2, LOXL4, LTA, ME1, MICAL3, PCNX1, PDE4B, PREP, PTRH2, RBM3, RETNLB, SDCBP, SELL, SIAH1, SIGLEC6, SIK1, SLC30A5, SMAD2, SMAD4, SVEP1, TREML4, UQCRB

Column: 13059_2017_1349_MOESM5_ESM.xlsx-signatures_known_txt-Unnamed_27
Caption: to infer the underlying cell type enrichments in simulated mixtures with a set of **5**  The 53 previously published cell type gene signatures. (XLSX 58 kb)
Genes (27): DAB1, GASK1B, GRB2, LPAR1, MFAP3L, MMRN2, MS4A1, MS4A4A, NFATC2IP, P2RX5, PILRA, PLEKHB1, PPP4R3A, RAP1GAP, RNF141, S100A12, SF1, SGCB, SLC18A2, SMPD3, SNRPD1, STX4, TIMM13, TRAT1, TRIB2, USP9Y, VNN2

Column: 13059_2017_1349_MOESM5_ESM.xlsx-signatures_known_txt-Unnamed_28
Caption: to infer the underlying cell type enrichments in simulated mixtures with a set of **5**  The 53 previously published cell type gene signatures. (XLSX 58 kb)
Genes (26): ADGRL4, BLNK, DLEU7, FCGR3A, HNMT, LST1, MICB, MINPP1, MSR1, OSBPL10, PDGFRB, PHC3, RAB38, SEC14L1, SIGLEC5, SLC24A3, SLC26A6, SPN, SRSF7, SYNGR3, SYNJ1, TRADD, WDHD1, WIPF1, XPO6, ZAP70

Column: 13059_2017_1349_MOESM5_ESM.xlsx-signatures_known_txt-Unnamed_29
Caption: to infer the underlying cell type enrichments in simulated mixtures with a set of **5**  The 53 previously published cell type gene signatures. (XLSX 58 kb)
Genes (24): AIF1, BCL2, CLEC4C, DOC2B, KIR2DL1, MSRB1, PCOLCE2, PDE2A, PNOC, POLR2J2, QPCT, RPS24, RUBCNL, SLC15A3, SLC16A7, SLC22A4, SLC7A8, TAGLN, TAL1, TBXA2R, TGIF1, VIM, ZBTB32, ZCRB1

Column: 13059_2017_1349_MOESM5_ESM.xlsx-signatures_known_txt-Unnamed_30
Caption: to infer the underlying cell type enrichments in simulated mixtures with a set of **5**  The 53 previously published cell type gene signatures. (XLSX 58 kb)
Genes (22): BIRC7, CD4, CDC5L, EMP1, EMP3, IGFBP6, KIR2DL3, NOS3, POU2F2, PSPC1, PTGDS, QRSL1, RPS7, SIGLEC9, SLC25A37, SYT17, TBCC, TCTN2, THBS1, TNFAIP2, TPSAB1, XRCC6

Column: 13059_2017_1349_MOESM5_ESM.xlsx-signatures_known_txt-Unnamed_31
Caption: to infer the underlying cell type enrichments in simulated mixtures with a set of **5**  The 53 previously published cell type gene signatures. (XLSX 58 kb)
Genes (20): CD300LF, F12, FBLN1, FGF18, IRF8, KIR3DL1, MELTF, NME8, RAI14, REPS1, ROBO4, RPS9, SCN3A, TACSTD2, TECPR2, THBS4, THUMPD1, TINAGL1, TPSB2, UBD

Column: 13059_2017_1349_MOESM5_ESM.xlsx-signatures_known_txt-Unnamed_32
Caption: to infer the underlying cell type enrichments in simulated mixtures with a set of **5**  The 53 previously published cell type gene signatures. (XLSX 58 kb)
Genes (20): ABTB1, ACTR3, APOLD1, CA12, DCSTAMP, FCRLA, FRMD4A, FURIN, FUT5, KIR3DL2, OLR1, PDE10A, RPP38, SCARB2, SLC15A2, TIPARP, TMC6, TNFRSF10C, TRPV6, VWA5A

Column: 13059_2017_1349_MOESM5_ESM.xlsx-signatures_known_txt-Unnamed_33
Caption: to infer the underlying cell type enrichments in simulated mixtures with a set of **5**  The 53 previously published cell type gene signatures. (XLSX 58 kb)
Genes (19): CCL13, CD37, CRYBB1, FZR1, GAB3, KLHL21, NCR1, PTPRB, RAB1A, SCG5, SEMA3B, SLC7A6, SPIB, SPOCK1, TKTL1, TLR2, TSC22D3, VASH1, XCL1

Column: 13059_2017_1349_MOESM5_ESM.xlsx-signatures_known_txt-Unnamed_34
Caption: to infer the underlying cell type enrichments in simulated mixtures with a set of **5**  The 53 previously published cell type gene signatures. (XLSX 58 kb)
Genes (14): FOSL1, GATM, HRH1, LILRB2, PHRF1, RHOJ, SERPINA3, SGMS1, SLA, SNRPN, TCL1A, TPM2, VAMP2, XCL2

Column: 13059_2017_1349_MOESM5_ESM.xlsx-signatures_known_txt-Unnamed_35
Caption: to infer the underlying cell type enrichments in simulated mixtures with a set of **5**  The 53 previously published cell type gene signatures. (XLSX 58 kb)
Genes (14): C5AR1, GFPT2, HLA-DQA2, IGFBP5, PIR, RAMP2, ST3GAL1, SULT1C2, THBS2, TNFRSF17, TSLP, WNT5B, ZEB1, ZNF205

Column: 13059_2017_1349_MOESM5_ESM.xlsx-signatures_known_txt-Unnamed_36
Caption: to infer the underlying cell type enrichments in simulated mixtures with a set of **5**  The 53 previously published cell type gene signatures. (XLSX 58 kb)
Genes (11): ADGRF5, FBLN5, FCGR1A, GPR25, KANK2, MITF, SIGLEC5, SLC7A7, STX16, ZFP36L2, ZNF528

Column: 13059_2017_1349_MOESM5_ESM.xlsx-signatures_known_txt-Unnamed_37
Caption: to infer the underlying cell type enrichments in simulated mixtures with a set of **5**  The 53 previously published cell type gene signatures. (XLSX 58 kb)
Genes (11): F2RL3, GREM2, LDB3, MS4A6A, SLAMF9, SPP1, ST6GALNAC2, TIMM8A, TMEM119, ZNF22, ZNF747

Column: 13059_2017_1349_MOESM5_ESM.xlsx-signatures_known_txt-Unnamed_38
Caption: to infer the underlying cell type enrichments in simulated mixtures with a set of **5**  The 53 previously published cell type gene signatures. (XLSX 58 kb)
Genes (8): ADAM33, C3AR1, HAVCR1, JUP, ROPN1B, TRAF3IP3, TREM2, ZNF609

Column: 13059_2017_1349_MOESM5_ESM.xlsx-signatures_known_txt-Unnamed_39
Caption: to infer the underlying cell type enrichments in simulated mixtures with a set of **5**  The 53 previously published cell type gene signatures. (XLSX 58 kb)
Genes (7): CDH1, HCK, HSD11B1, PRRX1, TXK, UBASH3A, ZNF91

Column: 13059_2017_1349_MOESM5_ESM.xlsx-signatures_known_txt-Unnamed_40
Caption: to infer the underlying cell type enrichments in simulated mixtures with a set of **5**  The 53 previously published cell type gene signatures. (XLSX 58 kb)
Genes (6): ABCB5, GPR146, HUNK, IL4I1, PCOLCE, YBX2

Column: 13059_2017_1349_MOESM5_ESM.xlsx-signatures_known_txt-Unnamed_41
Caption: to infer the underlying cell type enrichments in simulated mixtures with a set of **5**  The 53 previously published cell type gene signatures. (XLSX 58 kb)
Genes (6): CCDC88A, IGF2, LST1, QDPR, RGS16, USP9Y

Column: 13059_2017_1349_MOESM5_ESM.xlsx-signatures_known_txt-Unnamed_42
Caption: to infer the underlying cell type enrichments in simulated mixtures with a set of **5**  The 53 previously published cell type gene signatures. (XLSX 58 kb)
Genes (6): CLEC1A, GFPT2, LILRA5, RCSD1, SERPINE2, TSPAN7

Column: 13059_2017_1349_MOESM5_ESM.xlsx-signatures_known_txt-Unnamed_43
Caption: to infer the underlying cell type enrichments in simulated mixtures with a set of **5**  The 53 previously published cell type gene signatures. (XLSX 58 kb)
Genes (6): ATP1A1, CSTA, PDGFRA, RAMP3, RYR1, THBD

Column: 13059_2017_1349_MOESM5_ESM.xlsx-signatures_known_txt-Unnamed_44
Caption: to infer the underlying cell type enrichments in simulated mixtures with a set of **5**  The 53 previously published cell type gene signatures. (XLSX 58 kb)
Genes (6): CRISPLD2, IFI30, PDPN, PLA2G4C, SAV1, ST3GAL4

Column: 13059_2017_1349_MOESM5_ESM.xlsx-signatures_known_txt-Unnamed_45
Caption: to infer the underlying cell type enrichments in simulated mixtures with a set of **5**  The 53 previously published cell type gene signatures. (XLSX 58 kb)
Genes (6): CD68, CDK2, CPE, SELE, TGM2, VCAM1

Column: 13059_2017_1349_MOESM5_ESM.xlsx-signatures_known_txt-Unnamed_46
Caption: to infer the underlying cell type enrichments in simulated mixtures with a set of **5**  The 53 previously published cell type gene signatures. (XLSX 58 kb)
Genes (6): ACSL3, ADGRE1, F3, LDB2, SELP, TBXAS1

Column: 13059_2017_1349_MOESM5_ESM.xlsx-signatures_known_txt-Unnamed_48
Caption: to infer the underlying cell type enrichments in simulated mixtures with a set of **5**  The 53 previously published cell type gene signatures. (XLSX 58 kb)
Genes (5): C1S, ID1, IGSF8, LILRA6, SIT1

Column: 13059_2017_1349_MOESM5_ESM.xlsx-signatures_known_txt-Unnamed_49
Caption: to infer the underlying cell type enrichments in simulated mixtures with a set of **5**  The 53 previously published cell type gene signatures. (XLSX 58 kb)
Genes (5): CXCL16, MBP, PTGIS, SLC35B3, SMAD1

Column: 13059_2017_1349_MOESM3_ESM.xlsx-xCell_signatures_txt-Unnamed_2
Caption: and innate immunity cells, hematopoietic progenitors, epithelial cells, and extracellular matrix cells (Additional file **3**)  The 489 cell type gene signatures. (XLSX 417 kb)
Genes (187): AADAC, AAMP, ABAT, ABCA3, ABCB7, ABCD2, ABCF1, ABL2, ABO, ACACB, ACADL, ACADVL, ACAN, ACHE, ACP2, ACRV1, ACTA1, ACTA2, ACTG1, ACTN2, ACVRL1, ACYP2, ADAM8, ADARB2, ADCY3, ADCY8, ADCYAP1R1, ADD1, ADH1B, ADH5, ADM, ADORA3, ADRA1D, ADRA2B, ADSL, ADSS2, AFM, AGTR2, AHCY, AIF1, AIRE, AK1, AK2, ALAS2, ALCAM, ALDOC, ALOX12, ALOX15, ALPI, ALPL, AMBN, AMHR2, AMPD1, ANGPT2, ANXA3, AP1G1, APAF1, APBB1, APLNR, APOC3, ARAF, ARCN1, ARF4, ARG1, ARHGAP6, ARL1, ART1, ASGR2, ATIC, ATP5PF, ATP6V1C1, AVP, AZU1, BAD, BDKRB2, BGN, BIK, BLK, BMPR1A, BMX, BUB1B, C1QA, C3AR1, CA1, CA4, CA6, CA8, CACNB1, CALM1, CALML3, CAMLG, CASP5, CASP8, CAV3, CBR3, CCNG1, CCNT2, CCR3, CCR4, CCR7, CD19, CD1A, CD1B, CD1C, CD2, CD27, CD28, CD34, CD3D, CD3E, CD3G, CD4, CD40LG, CD5, CD6, CD70, CD80, CD8A, CD8B, CDH15, CDH6, CDK1, CDK4, CDKN1C, CEACAM3, CEACAM8, CENPA, CHD4, CHRNE, CLC, CLCN7, CLDN4, CLK1, CNN1, COL10A1, COPA, COPB1, COX10, COX6C, CRHBP, CSHL1, CSNK1A1, CTLA4, CXCR5, DCT, DCTD, DHX8, DSG3, ENTPD2, EPHA3, EVC, F3, FASLG, FCER1A, FCN1, FGF7, FLNB, FLT1, FLT3, FLT4, FXN, GJA4, GP1BA, GPR15, GZMB, GZMH, GZMK, HTR7, IFNG, IL2RB, IL5, KLRD1, KRIT1, MS4A2, MS4A3, NQO1, PHKG1, RERE, RHOA, RPN2, RUNX2, SCGB2A2, SFN, SLC25A20, TNFRSF17, TNFSF8, TOR1A

Column: 13059_2017_1349_MOESM3_ESM.xlsx-xCell_signatures_txt-Unnamed_3
Caption: and innate immunity cells, hematopoietic progenitors, epithelial cells, and extracellular matrix cells (Additional file **3**)  The 489 cell type gene signatures. (XLSX 417 kb)
Genes (243): ABCD1, ABCD2, ACACB, ACADL, ACADS, ACADVL, ACAN, ACAT1, ACE, ACP2, ACP5, ACTA1, ACTG2, ACTL6A, ACTN2, ACVR2B, ADCY2, ADCY3, ADCY8, ADH1A, ADH1B, ADH5, ADORA1, ADPRH, ADRA1B, ADRA2A, ADRA2B, ADSS2, AGTR2, AIF1, AK1, ALAS2, ALCAM, ALDOA, ALDOC, ALK, ALOX12, ALOX15, ALOX15B, ALPL, AMD1, AMHR2, AMPD1, ANGPT2, ANXA1, ANXA11, ANXA3, AP1B1, AP1S1, APAF1, APOA1, AQP9, ARF4, ARF5, ARHGAP6, ARL1, ARR3, ARSB, ART4, ASGR2, ASPA, ATOX1, ATP1A2, ATP1A3, ATP2A2, ATP5MC3, ATP5PF, AVP, AZU1, BAD, BCS1L, BLK, BMP3, BMP8B, BMPR1A, BMX, BRCA1, BST2, BTK, C1QA, C1QB, C7, C8G, CA1, CA4, CA6, CALM1, CALML3, CAPN3, CAPZB, CASP5, CASP8, CASQ2, CBL, CBR3, CCNB1, CCNT2, CCR4, CCR7, CCR8, CD19, CD1A, CD1B, CD1C, CD1E, CD2, CD247, CD27, CD28, CD33, CD37, CD3E, CD3G, CD4, CD40LG, CD48, CD5, CD52, CD5L, CD6, CD7, CD72, CD79A, CD86, CD8A, CD8B, CDC27, CDH15, CDH16, CDH3, CDK4, CDKN1C, CEACAM3, CEBPE, CENPE, CETN2, CETP, CFAP410, CHIT1, CHRNE, CLC, CLCN1, CLCN2, CLDN4, COL11A1, COL17A1, COMP, COPA, COPB1, COX6C, CPA3, CRHBP, CRYGD, CSF2, CSF3R, CSHL1, CSTA, CSTF1, CTLA4, CTSW, CX3CR1, CXCR3, CXCR5, CYC1, DDOST, DEFA4, DLAT, DNASE1L3, DNTT, DPT, DRP2, DSC2, DVL1, EDN2, EEF1D, ELN, ENTPD3, EPB42, EVC, EXTL1, F13A1, F2RL2, F3, FASLG, FCAR, FCGR3B, FCN1, FGR, FKTN, FLT3, FLT4, FMO1, FTL, FUT7, GATA1, GDNF, GIPR, GJA4, GJB5, GNG3, GP1BA, GPR25, GZMA, GZMB, GZMH, HAS1, HBD, HYAL2, IFNG, IL13, IL1A, IL2RA, IL2RB, IL3RA, IL5, KLRD1, LAG3, LGALS1, LPAR4, MLANA, MMP17, MS4A1, MS4A2, MS4A3, NCR1, NPY5R, PCCB, PF4V1, PHKG1, PRMT2, PTGDR, RARA, RHOA, SELE, SFN, SLAMF1, SLC25A6, SLC31A1, SMAD5, TACSTD2, TIE1, TNFRSF17, TNFRSF8

Column: 13059_2017_1349_MOESM3_ESM.xlsx-xCell_signatures_txt-Unnamed_4
Caption: and innate immunity cells, hematopoietic progenitors, epithelial cells, and extracellular matrix cells (Additional file **3**)  The 489 cell type gene signatures. (XLSX 417 kb)
Genes (275): ABCD1, ACAT1, ACP5, ACTN2, ADH1A, ADH1C, ADH5, ADH6, ADRA2A, ADRA2B, ADSL, AEBP1, AGXT, AK1, ALCAM, ALDH1A3, ALDH9A1, ALDOA, ALDOC, ALK, ALOX15B, ALPL, AMD1, AMPD1, ANK2, ANXA1, ANXA11, ANXA2, ANXA3, ANXA5, ANXA7, AP2A2, AP2S1, APLP1, APOA1, APOC3, AQP8, ARCN1, ARF4, ARHGAP6, ARL1, ARNT, ARSB, ART3, ART4, ARVCF, ASGR2, ASPA, ATOH1, ATP1B1, ATP1B2, ATP5MC3, ATP5PF, ATP6V0C, ATP6V1A, ATR, AVP, AZU1, BARD1, BCL2L11, BEST1, BGN, BIRC5, BLK, BMP3, BMPR1A, BMX, BNIP2, BPI, BUB1, C1QA, C1QB, C6, C7, C8G, CA4, CACNA1B, CACNA1C, CACNA1F, CACNB1, CALR, CAPN3, CASP5, CASP8, CCKAR, CCL13, CCNC, CCNT1, CCR3, CCR4, CCR8, CCT6A, CD19, CD1A, CD1B, CD1C, CD1E, CD2, CD22, CD247, CD27, CD28, CD34, CD37, CD3D, CD3E, CD3G, CD4, CD40LG, CD48, CD5, CD53, CD5L, CD6, CD7, CD70, CD72, CD79B, CD80, CD86, CD8A, CD8B, CDH15, CDK7, CDKN1C, CEACAM3, CEACAM4, CENPF, CFAP410, CFP, CHD4, CHRNG, CLC, CLEC1A, CNN1, CNTFR, COL10A1, COL17A1, COMP, COPB1, CPA3, CR1, CRHBP, CSF1, CSF1R, CSF2, CSNK1A1, CSTA, CTLA4, CTSW, CX3CR1, CXCR1, CXCR5, CYBB, CYP19A1, DBI, DCTD, DLAT, DNA2, DNAJB1, DNASE1L3, DNTT, DSC1, DSC2, DSG3, DYNC1LI2, EDN2, EEF1D, ELF3, ELN, EPB42, ERG, F13A1, FABP7, FASLG, FCAR, FCER1A, FCER2, FCGR3B, FCN1, FDX1, FGB, FGR, FKBP2, FKTN, FLNB, FLT1, FLT3, FLT4, FMNL1, FOXD1, FUT7, FXN, GABRR2, GGCX, GIPR, GJA3, GLB1, GP1BA, GPD1, GPR183, GPR27, GRB7, GSDME, GSTM5, GYPA, GZMB, GZMK, H3-3B, HAS1, HBD, HLA-DOA, HTR2A, HTR2B, IFNG, IGLL1, IL12B, IL13, IL16, IL2RA, IL5, INSM1, KCNN3, KDR, KIF22, KLRD1, KRT5, LAG3, LIM2, MAD2L1, MAPK12, MAPK14, MLANA, MS4A1, MS4A3, MUSK, MYF5, NDUFS4, PF4V1, PHKG1, PI4KB, PLA2G5, PLCL1, PLS3, PNMT, PRB3, PRSS8, PTGDR, PTPN4, RANGAP1, RARA, RHAG, RHOA, RHOC, RHOG, S100G, SELE, SELP, SELPLG, SFN, SLC25A6, SMAD5, SNRPC, SPTAN1, SSR1, SSX5, TACSTD2, TATDN2, TIE1, TNFRSF8, TNFSF8, TOR1A, TRPM1, VWF, XCL1

Column: 13059_2017_1349_MOESM3_ESM.xlsx-xCell_signatures_txt-Unnamed_5
Caption: and innate immunity cells, hematopoietic progenitors, epithelial cells, and extracellular matrix cells (Additional file **3**)  The 489 cell type gene signatures. (XLSX 417 kb)
Genes (303): ABCD1, ADH1A, ADH1B, ADH1C, ADH6, ADPRH, AFM, AKT2, ALCAM, ALK, ALOX15B, AMPD1, ANGPT2, ANXA1, ANXA11, ANXA5, ANXA7, AP1M2, AP2M1, AP2S1, APOC3, APOD, ARF1, ARF4, ARF5, ARHGAP4, ARHGAP6, ARL1, ARPC1A, ART1, ART4, ARVCF, ASPA, ATF1, ATP1A3, ATP1B3, ATP2B2, ATP5MC1, ATP5PF, ATP6V0A1, ATP6V0C, ATP6V1A, ATP6V1C1, ATP6V1E1, AVP, BAG2, BCL2A1, BGN, BMP8B, BMPR1A, BMX, BPI, BRCA1, BUB1, BYSL, C7, C8A, CA4, CACNA1B, CACNA1C, CACNA1F, CACNB1, CALML3, CAMLG, CAPN3, CAPRIN1, CASP8, CASQ2, CBL, CCL13, CCL17, CCL21, CCL8, CCNA2, CCR3, CCR4, CCR6, CCR7, CCR8, CD19, CD1A, CD1B, CD1C, CD1E, CD2, CD22, CD247, CD27, CD28, CD37, CD3D, CD3E, CD3G, CD4, CD40LG, CD5, CD52, CD5L, CD6, CD7, CD79A, CD79B, CD80, CD8A, CD8B, CDH15, CDH9, CDKL5, CENPE, CHRNB2, CHRNE, CLDN5, CNN1, COL11A1, COL4A1, COMP, COPA, CPA3, CRHBP, CRX, CSF2RB, CSHL1, CSTA, CTLA4, CTSG, CTSK, CTSW, CX3CR1, CXCL9, CXCR1, CXCR2, CXCR3, CXCR5, CYP19A1, CYP27B1, DAB1, DBI, DCTD, DCTN1, DDOST, DDX1, DEFA4, DES, DHX15, DIDO1, DLAT, DNAJB1, DNTT, DPAGT1, DPT, DR1, DRP2, DSC1, DSC3, DSG3, DYNC1LI2, EFNA1, EIF3E, ENTPD2, EPS15, EPYC, ERCC1, ERG, ERN1, EXTL1, F3, FABP7, FCAR, FCER2, FCGR3B, FCN1, FDX1, FGF7, FKTN, FLT3, FOLR2, FOXC2, FOXF1, FPR2, FPR3, FZD2, GAPDH, GDNF, GJA3, GJB5, GLG1, GNLY, GPD1, GPLD1, GPR15, GPR25, GRIK4, GSTM5, GYPA, GYPB, GYPE, GZMB, GZMK, GZMM, H2BC3, H3C1, HCRTR1, HDC, HDLBP, HEXA, HIC1, HOXA11, HP, HTR7, HUS1, HYAL2, IDH3A, IGLL1, IL12B, IL13, IL16, IL18RAP, IL1A, IL3RA, IRF3, IRF4, ISLR, ITGB4, ITK, KCNQ2, KDR, KEL, KIF22, KRT1, KRT14, KRT2, LAD1, LAG3, LBP, LPAR4, LTC4S, MAD2L1, MASP1, MPL, MPO, MS4A1, MS4A3, MSR1, MUSK, MYBPH, MYH7, NCR1, NFATC4, NMUR1, NR2E3, OCA2, ODC1, P2RX1, PCNT, PDE6G, PDE6H, PLA2G1B, PLCL1, PLP2, PLS3, PNOC, POLR2G, PPM1B, PRF1, PRKAG1, PRSS8, PSMD3, PTGDR, PTPN4, PTPRCAP, RANGAP1, RARA, RGS1, RHOC, RHOG, RNASE2, S100A12, S100B, SELE, SELP, SFN, SGCA, SLC25A20, SLPI, SMARCC2, SOD1, SOX18, SPIB, SPTA1, SYPL1, TACSTD2, TEK, TIE1, TMED1, TMEM11, TNFRSF17, TNFSF8, TOR1A, TRADD, TSPO, VWF, XCL1, ZNF236
